Paper: PMC8026309
Source: Rummagene, which extracts columns of genes from supplementary tables. Genes are given as human symbols even where the study used another organism, and not in the table's order.

Column: 5511881.f1.docx-1-Gene_name
Caption: Table S1: antibodies used in the present study. Table S2: primer sequences used for RT-qPCR  Click here for additional data file
Genes (5): CAT GCLC GLO1 HMOX1 NQO1
